Gene lists read by software from the paper's tables and supplementary files (Rummagene). Names were converted to human gene symbols, whatever the organism studied; row order is not kept.

Genes (1364): KCNIP1, PNPLA7, KLHDC8A, INTS9, CHD7, ZNF143, SP140L, ISX, XKR6, CDK14, SH3RF3, GRIN2C, CAMTA1, C1QTNF4, P2RY1, ZPBP, ARHGEF19, GPC4, RIN2, AOAH, SIGLEC6, GRID2, IGFBPL1, NEDD1, EFNB1, ANKMY1, PCBP3, CAMKMT, GABRB3, VOPP1, KIRREL3, PRR16, SLC35D4, ITGA8, MAP3K15, SUGCT, PTPN2, PEMT, RIN3, PCDHGB3, MTUS2, PELI2, CTBP2, CSMD1, ESYT2, EGFR, POU6F2, ARHGAP25, ZNF780A, PABPC5, OR6N2, DAAM1, CSMD3, PCNX2, BRD1, PKN1, OR2F2, UACA, ALK, ERMAP, SH2D4B, NSUN7, DDX19B, CORO1C, TMEM131L, NEUROD6, SGCZ, WFDC8, DGKK, MSX1, TRIM2, RADX, RNF212, SPATA31F1, COL13A1, ZWINT, ADARB2, FGD1, ALS2, DRC11, ATP2A3, CNTNAP3, ATXN7, ATP2A1, ABHD12, ZNF232, ISM1, KDM4C, CDH6, RNF38, DNER, IGSF21, FGF17, RGS7BP, SORCS3, P2RY11, RGS7, PABPC1L2A, GRIK4, ITGAM, NTM, CLDN3, ZSCAN20, AGTR2, PMAIP1, CACNA1A, GRIN3A, CYB5B, CUL3, LETM1, BSPH1, KLHL13, CFAP298-TCP10L, JAKMIP1, LMBRD1, ARMC9, RAD51AP2, H3-5, ADSS1, ROBO1, SORCS2, SCML1, LAMA3, ST6GALNAC3, DENND1C, PCTP, C10orf53, GPR139, TBX15, ZEB1, PSMA8, ATP2A2, ITGB8, CHST8, GNG13, DHFR2, RBM6, DKK2, ENOPH1, ARHGEF28, SUSD1, PALLD, RAB11FIP2, DYNC1I1, PRMT8, TASOR2, SAP130, ZNF536, ADGRE5, LRRC38, SEC14L5, BEND4, FOXD4L5, PDGFRA, PPEF1, NRCAM, KCNH8, ZAP70, PTPDC1, FGF8, GPD1L, PHPT1, ARFGEF2, NRN1, CACNA2D1, KCNK3, SPTBN5, FCGBP, HPSE2, ANO9, ALKBH7, PCK1, OR56A1, TEX11, DST, PRKAG2, UNC80, PHACTR2, NDST4, ADCY1, DSCAM, JRKL, TSPYL5, HSPA12A, PLCB1, AIFM2, HOXA7, PLEKHG1, FAM171A1, CPN1, C20orf203, TFE3, NEXMIF, NTN1, DTD1, CLEC16A, DPYSL4, SYN3, NANOS3, DAOA, EPC1, MYO16, SYNPO, SHF, GRIA3, FAHD2A, CCDC185, NLGN4X, DDI1, MUC19, FBXL7, CAP2, PIK3R6, LYPD8, CACNA1E, MMP17, TXNRD1, KCNG2, ACTR3C, DNAAF5, LTBP4, CLNS1A, ALPK1, DOCK4, ACTG1, KCNJ18, NMT1, AGTRAP, TRERF1, ADCYAP1R1, DCAF8L2, MRPS31, EEPD1, NSD3, HTR1E, ALG10, LYRM4, CDH2, TLE1, CNFN, ZSWIM4, GARIN1B, SPATA31G1, PCDHA10, MAGI3, CMKLR1, UGP2, ACY3, ARHGEF4, GPR132, NRG3, FRMD4A, FTCDNL1, HIF1AN, TPM1, PGM5, TMEM238L, MED13, SP4, SMOC2, PSTPIP1, COPRS, LRRN1, C1orf115, CLNK, TPK1, TTC34, FAM120C, KSR2, LOC124906010, ACSS3, ARX, COL6A5, CPXM1, TMEM132B, PTPN14, GNG4, ROR2, COL4A2, SH3PXD2B, FBRSL1, NR2E1, DNAH17, BORCS5, RNF24, LANCL2, PTPRD, ZFP36L1, RGSL1, GNG7, PRDM2, HOXB7, MYH7, HHEX, UNC5A, ARHGEF9, BCORL1, CDH15, PRSS57, SBK2, SOD1, SLC17A6, CNTN4, ZFHX3, DMRT3, CPS1, CRYM, ARID3A, SLC38A10, PIP4K2A, YIPF6, IRX4, RBM48, NPTX1, PDE4C, SORD, RANBP17, TNN, HIP1, COBL, EFCAB6, PLXNA4, PDSS2, TBL1X, KCNJ12, OR7C1, SBNO2, DACT2, ADTRP, ADGRV1, NIPSNAP1, KCNIP4, KLHDC7A, CASKIN1, DOK5, VAT1L, MYLIP, PJA1, VSTM2A, NPS, ASXL2, NAT14, FAM240B, DIPK1A, PLS3, MYH9, DTNA, TMEM164, ZNF354B, SLC5A9, TSPAN7, TMEM132D, OC90, CD93, ARHGAP15, ACTRT2, CHI3L2, TIAM1, MCM3, PRDM6, ITIH2, MAFB, HACD1, BIRC2, NFIC, PTPRN, NXPH1, TMEM204, JOSD1, ASTN2, CPLX2, POLR2F, COL6A1, MTA3, TBCK, ATXN1L, SYAP1, CBY2, IQSEC2, ARL15, PRKAR1B, PLAC8L1, DRD5, MPPED1, GMDS, ART3, PGLYRP2, APC2, ST8SIA2, HAO1, CMIP, GDF10, GSC, SMS, ELAC2, TMC7, BPIFA2, TMEM17, KHDRBS3, ARID1A, POU3F4, SMPX, METAP1D, SLC25A26, GRM2, ASAP1, SLK, SLCO5A1, NCKAP5, PXDN, UBL3, TRPS1, PIWIL3, ADGRL1, ERC2, NSG2, ARHGAP44, SLFN12, RASA3, NXPE4, TACC3, TRMT9B, RHOBTB1, POP7, BNC1, CLIP4, TMEM18, GLT8D1, PDILT, P2RX7, FRMPD4, KLHL4, THSD7B, PDGFC, SEMA6B, TEX9, RUBCNL, SIRPG, SNCB, HTR1B, YY1, ABR, LYPLA1, TMPRSS6, DPYS, WDR72, TP73, RBBP7, SIRAL2, TRIM9, HS3ST4, HRH1, SEMA6C, FCHSD2, KCNJ2, PHACTR3, COL22A1, CUX2, UCN3, CNTNAP2, BMPER, OSBPL3, GALNT9, PXDC1, FANCC, SLC4A11, ITGA9, ATP8A1, NALF1, PCDH15, KIAA0930, USP9X, KLHL14, ZNF573, BAMBI, STK26, AEBP2, TMEM163, GRID1, MROH5, FBLN5, FCRL5, PREX1, ZMIZ1, COL26A1, ZNF804A, HCRTR2, ZNF559-ZNF177, MGST1, GRM7, IL15, CYP4F22, RNF225, GALNT14, MIPOL1, MYBPC1, IDO2, ZIC3, ARAP3, L3MBTL4, LIN28B, DOCK9, PHACTR1, ZNF717, ENAH, FGF19, TIMCC, ZNF470, SMARCC2, RNASE11, MACF1, PRDM16, ANKRD30BL, CHST15, PABPC3, SPTA1, SERHL2, QDPR, RNF144A, FAM163B, LEF1, KIF19, CACNA2D4, BCOR, MN1, RPN1, PALS1, GSG1L, HIF3A, IRF8, KANK4, CTNNA3, KRT5, MAPRE3, AIRIM, ITPR2, WDR27, NBEA, SLC5A4, SIGLEC5, PLEKHA5, ADRB1, OR14I1, NRROS, ISL2, ZPLD1, MTMR8, CYP27A1, SLIT2, SCFD2, NPVF, EPHA6, ADAMTS7, CEBPA, SPMAP2, DUSP15, ZNF516, PLK5, ANO8, ACADSB, TYRP1, PCDH18, FGFR2, CNTN3, SHB, SLC12A8, RYR1, ZNF680, RASSF5, MAF, KLF12, ADAP1, NEK7, GAL3ST3, ADGRB1, KCNIP3, TMEM121, CD83, CCL1, CBFA2T3, C8A, FAM135B, RAB28, GRIK3, CACNA1G, SYT3, FOXP1, FAM53A, NEURL1B, GLP2R, PADI2, PDGFB, RAP1A, ZNF804B, WSCD1, SCUBE1, TAFA4, REV1, ARC, CCDC112, SPTBN4, NTNG2, FLRT2, SPATA6L, RPS6KA3, ABCC4, IDE, CACNA1I, CNBD1, HSF2, NHSL1, AQP12B, SNTG2, EPAS1, DOCK3, UBE4B, SUMF1, QPRT, LINGO1, RBM19, MC2R, CBX3, TSPAN18, VWA5B1, PKIB, DLGAP1, ACAN, CAPRIN1, SATB2, MYOCD, PMEPA1, PRR20A, MIB2, ZBP1, GJA3, DDC, KICS2, NT5C2, DENND1B, PDZRN4, DMRT2, CDH4, ARNT, CDH8, AGBL1, ZC4H2, ENOX1, HIVEP3, CAMK4, TRPC4, TNFSF18, GPR143, SEC14L4, SLFN12L, SKI, CWC15, CORIN, ZNF507, GPC6, DACH2, CPLX1, VPS54, AP1AR, FAM9B, MNDA, OR8B8, SELENOW, FBN1, MOS, CYP11B2, GRIK2, NPTX2, WDR43, PRKD1, MARVELD3, FMN2, TMSB4X, CEP55, TMEM114, RAB6D, ZNF716, CADM1, PPFIA2, CIT, TAOK3, FMNL3, ADRA2A, PFDN4, VAX2, CYP27B1, SEC31B, MCTP1, BGN, LMTK1, ADAMTSL3, GPCPD1, NTSR1, LHFPL5, FAM53B, PSAT1, WNT5A, NFATC2, CUBN, GPR135, WIF1, KATNAL1, ZNRF4, MZT2A, TESC, SVIL, SYNDIG1, RGS6, FCN2, MORF4L1, LMF1, KCNG1, SLC9A9, ZFTA, ATRX, LYLDT1, MKRN2OS, ZNF718, SLC30A3, PDLIM2, CNKSR3, HEMK2, OR8A1, ELP4, CAMK1D, HMCN1, MBOAT2, PIN4, DNMT1, PHF8, STK32B, SEC16B, OR11H2, TNK2, USP17L3, KIAA1549L, PADI4, NCAPH, ZXDA, CACNA1C, AHCY, PITX2, ACSBG1, NR3C1, ZNF706, FAM156A, OR56A3, HORMAD1, STAP1, MANEA, VIPR2, DPP10, DIS3L2, PCDHGB7, APAF1, AJAP1, RAB19, PCCA, CPXCR1, TFAP2C, SHANK2, EBF2, ABCB5, ENOX2, ST18, TIPIN, PITPNM3, PAX6, MAGEB5, OR7A17, PDE6A, CST5, UNC45B, USF3, ARHGAP28, NYAP2, CYP2E1, BBC3, SH2D3C, IFT56, HS6ST1, TFEB, OLFM1, ACVR2A, PRR32, SCGB2A1, NECAB2, RYR2, MSRA, HK2, OR7A5, STXBP5L, ANKRA2, PACS2, PISD, FFAR2, IL10RA, CDON, OR4D10, CFAP97D2, PPP1R15A, ASAH2, KAZN, ATP1A4, SLC22A3, KAT5, SGSM1, PTPRN2, CLASP1, ACSL1, ARK2C, ATP6AP2, ST6GAL2, RFX1, TFR2, RBFOX3, RPTOR, C5orf22, CAVIN4, H1-7, RAD21L1, SOX6, FZD6, LINGO2, MEI4, TMEM132C, MTMR7, TGM3, PTPN1, RFT1, VAV2, RGPD2, GUCY1A1, KCNK2, SP8, RFPL4AL1, DENND1A, MCCC1, FGD5, ADD2, HPGDS, TFDP3, TERF1, JPH2, WDFY4, FGF9, TRIM54, TSPAN33, ATP4B, PKM, PTPN20, RGS3, KCNU1, CDH20, KIF1A, FAM20C, GLI2, SLC35F4, GPC3, HOXA4, UNCX, KCNIP2, PCSK9, CCDC171, OR52W1, PNCK, SORT1, PTS, CFAP20, USP8, WBP2NL, YBEY, OPHN1, MED9, ACTL6B, EN2, SDK1, PRAMEF1, DACH1, GLDN, SPPL2B, REEP5, GFPT2, CCDC42, CD300C, MAN2B1, MGAM, DNAH7, TEAD3, TTC39A, DOT1L, NXPE2, ZFYVE1, ARF6, ATXN2, STPG2, KIRREL1, DOK7, HPF1, ZDHHC15, SRRM3, FFAR1, MYO18B, GOLM1, RAP1GAP2, NRG1, TCERG1L, DYNC2H1, SHISA6, GNAI1, PTGFRN, CTPS2, ABCA13, FAM47C, SPOCK3, TLL2, ABCC2, CRYGD, ANO2, PRRX2, SIGLEC15, MAP3K10, BICRAL, MAGEA8, PRSS55, GBX2, SIGLEC8, CA10, ERICH6B, ESRRG, YES1, SERPINA9, MMUT, PDE3B, KCNS3, SHROOM4, KCTD15, PRND, GJE1, MAD2L2, MSH3, CDC16, OLFM3, TMEM272, SYDE2, SLC7A1, ITGAL, SSX1, RBFOX1, COX7A1, NACAD, ENPP6, CCDC158, HAND1, CFAP77, CTIF, COL6A2, FAM221A, COL27A1, OSTF1, BUD23, PRDM12, CCDC102B, GRB10, CACNB2, PASD1, TRIO, EDA, ELN, NID2, ACKR3, CLASP2, RPA2, USB1, CCSER1, TMC6, PPARA, ABLIM2, ZBTB16, HDAC8, LFNG, TBX20, ROBO2, PRDM14, OR1F1, GCNT2, AFF3, CBX4, SNTG1, TMPRSS3, GRIP2, KIAA2012, CCSER2, CCDC51, TMEM176B, MARCHF5, TSHZ3, EYS, SGCD, ADCY4, ADGRD1, PIK3C2G, MICALL2, CDK20, AOC1, LZTS3, HDAC4, FER1L6, PNMA1, ZNF442, TUSC3, CHD5, CASQ1, CRACR2A, ARL4D, MILR1, UST, MSRB1, IRF2, TRPC5, PRKN, COL5A1, CNTN1, GSPT2, CYTH1, RCC1, NKAIN4, OPLAH, CD99L2, CRBN, SNX29, AQP12A, NAALADL2, SCIN, NLRC3, JAKMIP3, TNRC6C, PTGS2, TOX2, MCF2L, RFX2, JARID2, CNPY1, KIAA1671, NONO, ALCAM, OPRK1, HCAR2, THADA, BRMS1L, TENM1, CPA6, KNDC1, KCNMA1, DLG2, HPGD, MAP7D3, FREM2, STXBP6, OR4C46, LDB2, STRA6, EVPL, CIBAR2, NR3C2, EVI5L, NR5A1, C11orf87, SLC18A2, TMTC1, OSBPL6, STEAP1B, MYH3, NXN, MUC16, CTNNA2, CD226, ZNF735, IGSF1, PYHIN1, DROSHA, DSCAML1, HUS1, APLN, GTF2IRD2B, BTRC, LARP4B, DNAH3, SIK3, TRIM49B, PLK2, PDXK, ZNF365, TET2, DPP6, CCDC74A, TMEM87B, PIK3R5, KIF6, STC1, SEPHS1, UQCC1, METTL25, SLC4A1, SHANK3, FMN1, EPHA3, LRRK2, PCNP, SOX5, MSRB3, AGA, BCL2L13, LRP8, RPUSD4, PRR5-ARHGAP8, TBX4, CEACAM7, TGM6, TULP4, CFAP92, APC, SLC25A21, NDUFA11, ADH5, CSE1L, ARHGAP6, PPARGC1A, DNAH8, RPS15A, MYT1L, GIPR, CIMAP2, NOS1, SLC9A3, MAP4K4, HSDL1, FFAR3, ANKRD36C, GRIPAP1, MKRN1, TENM4, TMEM176A, ZNF595, CADM2, SPZ1, CHRNE, OR4C13, GALNTL6, NR5A2, SASH1, CYYR1, DOCK11, CLINT1, ASIC2, SPEG, CCZ1B, SPANXD, LRRC69, SMNDC1, ZNF83, LRRC4C, SLC44A5, ZNF19, WDR45, KAT6A, CNTLN, PEX5L, SYT4, EYA1, SLC12A9, ZNF235, RIMS2, AIM2, CCDC187, KLHL15, PRKG1, RUNX1T1, TSLP, KALRN, SMCO2, SLC12A4, SH3KBP1, POF1B, CNTN5, GRIA1, SMIM31, C19orf67, MAST3, EVX2, POU6F1, CTNND2, GAGE2A, DENND2B, NELL1, ASB18, HTR2A, NEK1, HS3ST3B1, ARIH2, BRSK2, FNTA, ABHD12B, GFRA1, SLFN5, EPHA10, GPR65, TNRC6B, MS4A6E, KCNAB2, SSH2, POC5, FOXL2NB, DNAH5, CDH12, GTF3C4, SULF2, BCO2, STAG2, SOX14, DRAXIN, NACC2, CRTAC1, CD109, KCNJ8, MCU, STK32C, PDPN, ST3GAL4, ISG20, RALGDS, PARP11, SPATA18, PLXDC2, ANKRD62, CCDC152, DCAF16, KIF13B, CDX4, HSD17B11, TWIST2, LY75-CD302, WHRN, SLC27A6, RBPJ, LOC400499, PARVB, TAFA5, ADCY7, EXD3, BHLHA9, SEMA3C, CST9, IQCF3, TSPEAR, LRRIQ3, GAS7, C9orf72, KRTAP5-11, AICDA, FRMD5, TRIM64C, AMT, NT5M, WT1, EHHADH, SCG2, CCDC177, MGMT, CLMP, CHAT, PRAMEF19, ZMAT4, EDIL3, KIAA0825, EN1, VANGL2, TOR4A, ADGRE2, DIAPH2, SHISAL1, WWC3, OPCML, SCAPER, PLXNA2, MPHOSPH6, TEX44, GATA3, SYT6, CDA, MAP3K5, TRIM71, CCDC80, PFKP, PDLIM5, BCL2A1, MAGI2, ZNF560, ARMCX4, PTPRS, PAX5, CHD9NB, MANSC1, FARP2, ATP8B3, ASAP2, SOX17, ADARB1, AGBL4, ZNF396, ANKRD30A, HAAO, PBX4, HIPK3, LONRF3, ETS1, JPH3, C1orf94, ITPR3, TUBA3E, ZHX3, NR4A2, JAK1, C18orf63, SERPINA1, FAM107A, TECTA, LRRC3B, HK1, SUB1, NEDD9, MRGPRX2, PCDH11X, CRHBP, FST, FLYWCH2, RFPL4A, C4orf50, CDH13, GGN, TPRX1, RPS24, SGCG, CMYA5, LVRN, ACTR2, CHMP6, ASIP, PRXL2A, OLIG3, HTR5A, HTRA3, PNPLA5, TOM1L1, ADRA2C, BFSP2, TTC39B, CDC37, ABCA2, PRDM7
Column: 13293_2025_712_MOESM2_ESM.xlsx-19_Placenta_Female_DMRs-ENSEMBL

Genes (1366): RAB28, CBFA2T3, ATP4B, KCNIP4, PDGFB, TMEM238L, MANEA, TGM3, VAX2, NEDD9, LRRC3B, ACADSB, PRR16, CDX4, OR4C46, DKK2, SYT3, CDH13, WDR72, PRSS55, SPEG, NFATC2, FARP2, NSD3, C1QTNF4, RASA3, HORMAD1, ZNF19, ERICH6B, SSH2, HPGDS, TRIM2, STRA6, COX7A1, ARNT, MYH9, GNAI1, ZMAT4, ANO9, GATA3, SHROOM4, BSPH1, UNC80, PPFIA2, PPEF1, FMN2, LINGO2, ZNF716, SLC4A11, CHD5, GNG4, REV1, BICRAL, FAM221A, MROH5, MSX1, SEC14L4, KLHL4, PDSS2, CACNA1E, WT1, TEX44, SIGLEC6, DPP10, ATXN1L, OR7A5, RPS15A, SLC35F4, PDE6A, COL4A2, GTF2IRD2B, CADM2, SHF, TET2, HPF1, SPATA18, FGF8, ARMCX4, NAALADL2, CPN1, ISG20, JAKMIP1, LEF1, SOX17, MAGI3, RAB6D, KCNJ18, COL26A1, LOC400499, ATP6AP2, GALNT14, DSCAM, MACF1, PLS3, PCDH11X, ADCY1, TECTA, DIPK1A, TMSB4X, KIAA1549L, ZNF573, PPARA, RANBP17, EYS, SLCO5A1, CPXM1, MCM3, LARP4B, JAKMIP3, NXN, USP9X, LINGO1, SERPINA9, GRIN3A, HIF3A, SMCO2, MTMR8, KCNIP1, DNER, FAM156A, MAD2L2, MORF4L1, SUB1, TRIM54, AIFM2, CCDC112, SMIM31, ADGRB1, ZPLD1, AFF3, KSR2, MCU, EBF2, PRAMEF1, ABCA2, NRG1, PAX6, RNF212, PPP1R15A, NEURL1B, DSCAML1, VAV2, NTSR1, HUS1, NPTX2, OR7A17, ANO8, CCL1, CYP2E1, KIAA0825, LZTS3, ARHGAP28, SAP130, SUGCT, REEP5, CACNA1C, STK26, ANO2, MYH7, FGD5, MC2R, COPRS, ROR2, SLC44A5, GPC6, KAT5, EGFR, ARFGEF2, CNKSR3, USP17L3, GRIA3, PCDH15, FTCDNL1, ZMIZ1, RBM19, KIAA1671, SASH1, KCNJ8, COL27A1, ZPBP, MUC19, ACKR3, NCAPH, PLXNA2, GRM7, ARC, NOS1, CACNA2D1, CYP4F22, KIF19, UNC45B, DGKK, ZNF536, SORCS2, YIPF6, TTC34, GPR143, CFAP77, ELN, ZNF706, RNF24, TMEM132C, WDR45, NSUN7, MANSC1, PRXL2A, PALS1, SPTBN5, ATP8B3, SHANK2, PRDM16, PDXK, TLL2, EVX2, PLK5, BRD1, SMS, IRF8, NR4A2, PLK2, MN1, MBOAT2, PXDC1, TULP4, KIRREL1, LRRN1, NEXMIF, SLC35D4, PABPC1L2A, ADCYAP1R1, GRIK4, DNAH17, PRKD1, SIGLEC5, SIK3, ESRRG, ADH5, ADAMTSL3, HEMK2, TRIM64C, ANKRA2, RYR2, ELAC2, PEX5L, ADARB2, TPRX1, ZNF804B, DST, CDC16, PITX2, PDE3B, NACC2, PTPN14, COL6A1, FAHD2A, PHF8, CCDC187, TRERF1, TMEM132B, TRIM71, CDH20, CCDC80, C9orf72, SLK, OC90, CMIP, RADX, RBM48, TFR2, SCAPER, PTPN2, RAP1GAP2, ZNF516, HDAC8, SLC12A9, STPG2, DOCK4, SBK2, NEDD1, HIVEP3, METTL25, SYN3, MMUT, OPHN1, SYNDIG1, ROBO2, PRDM7, DACH1, DOCK9, RBBP7, TBX4, KRTAP5-11, CNTN3, FST, AGA, RGPD2, LONRF3, TMEM272, ZHX3, ADRB1, PCDHGB7, PISD, PCSK9, ITGA8, ACTG1, FREM2, MSRA, SCGB2A1, NTN1, AQP12A, CRACR2A, COL6A5, CNPY1, PDGFRA, FAM120C, MTA3, SPOCK3, ITPR2, SHANK3, ADSS1, DTD1, BCL2L13, KCNH8, HSD17B11, LRP8, ALCAM, OLFM1, METAP1D, TENM1, GJE1, DOCK11, RUBCNL, OR7C1, PDILT, CRTAC1, STK32B, ABHD12B, CNTN1, KIAA2012, UNCX, PTPDC1, KLHL13, BNC1, GMDS, TOX2, DDI1, CCDC185, SLC4A1, MYBPC1, APC2, SCG2, MAFB, SPTA1, ZNF717, ZNF396, CD93, TMEM163, PIP4K2A, ADAP1, DNAH5, OR8B8, PCNP, ARF6, USF3, ASB18, EPHA6, ITGB8, SELENOW, ST3GAL4, HPSE2, FOXL2NB, TSPAN7, RFT1, ZNRF4, PRDM12, TXNRD1, HK1, FCRL5, NALF1, C4orf50, BGN, NPVF, LRRIQ3, TFE3, PRDM14, FFAR3, PARP11, CDH15, POP7, MOS, VSTM2A, PALLD, TGM6, MSRB3, PIK3R6, RHOBTB1, FAM135B, NFIC, ARID1A, APAF1, ATP2A3, TMEM17, MUC16, HCAR2, TRMT9B, KCNS3, GLDN, SEPHS1, MIB2, HIP1, HS3ST4, TCERG1L, ATP8A1, AOC1, CTNNA3, ISM1, KCNJ2, SPATA6L, MAP3K15, WDR43, SVIL, PRAMEF19, MCCC1, ISL2, ZNF780A, XKR6, FGF19, MS4A6E, DIAPH2, CCDC51, SIGLEC8, ERC2, RYR1, SEC31B, NXPE2, TMEM131L, EPC1, RASSF5, RGS7, DHFR2, MAP3K5, KAZN, FOXD4L5, SPATA31F1, TBL1X, PRSS57, SCUBE1, PCNX2, PXDN, EEPD1, OLIG3, ANKMY1, EVPL, PMEPA1, RNF225, UQCC1, DYNC1I1, PTS, CD109, BFSP2, CACNA2D4, ITGAM, KCNAB2, HMCN1, TTC39A, CUL3, CLINT1, BIRC2, CYB5B, SH3PXD2B, C1orf115, CNTN5, GRID1, ADCY4, COL5A1, SDK1, NTNG2, OSBPL3, ZNF680, ANKRD62, HSPA12A, C5orf22, JARID2, HHEX, ZXDA, SP8, HOXB7, SLC27A6, RBM6, SUSD1, BCO2, TSPAN18, SLC30A3, CSE1L, IGFBPL1, DLG2, BAMBI, SHISAL1, HAAO, NXPH1, MTMR7, PCTP, STAG2, TAFA4, DIS3L2, TBX15, PDPN, SNTG2, TERF1, CDH4, LDB2, RPUSD4, MILR1, MED9, FER1L6, STEAP1B, PNMA1, ARHGAP44, KIF6, GAL3ST3, FGF9, ACAN, LMBRD1, GJA3, INTS9, SERPINA1, SORD, WDFY4, HTR2A, CNBD1, ADTRP, FANCC, GSPT2, FBLN5, ALG10, RAB11FIP2, PRKN, KLHDC7A, PKIB, NDST4, NRN1, CORO1C, RAB19, CFAP92, C8A, TRPS1, BBC3, CCDC158, TNFSF18, LYRM4, PLCB1, RCC1, RBFOX1, FBXL7, CAMK4, PADI4, PRKAG2, KIAA0930, SLC9A9, C19orf67, ADAMTS7, ITGA9, MYOCD, CAMKMT, EFCAB6, RALGDS, ASAP2, SOX6, FZD6, DOK5, SLC7A1, DAAM1, HIF1AN, PYHIN1, ROBO1, NT5C2, GPR135, CNFN, PSTPIP1, IGSF1, NCKAP5, C1orf94, GRIA1, IL15, KDM4C, TIMCC, ATXN7, ADD2, CADM1, CNTNAP2, BRSK2, AGBL4, BTRC, FAM20C, PSAT1, OR4C13, GFRA1, ZNF354B, AHCY, SORCS3, ZC4H2, SLFN12L, NR5A1, PAX5, HTRA3, CCZ1B, USP8, PTGFRN, TSPAN33, TIPIN, TSLP, CHRNE, DCAF16, RBPJ, SLC12A8, FGFR2, PLAC8L1, ARHGAP15, NKAIN4, GGN, HS3ST3B1, SOX14, ARK2C, ARX, AIM2, ZNF235, C11orf87, UBL3, NBEA, RUNX1T1, MGAM, SEC14L5, ZSCAN20, LIN28B, PTPRN, CRBN, LTBP4, CDK20, TAOK3, MSRB1, TFEB, HTR1B, MCTP1, ARHGAP6, WSCD1, PREX1, DACT2, RNASE11, HSF2, SLC5A9, H3-5, DOT1L, RGSL1, SP4, PGM5, GFPT2, UST, ZNF442, LRRC4C, NRG3, GPR132, FGF17, PCDHGB3, ATRX, LMF1, HPGD, NTM, CMKLR1, RPS24, GPD1L, TMEM114, SLC12A4, TTC39B, FFAR1, RPTOR, ACTRT2, PRKG1, FBN1, SBNO2, CHD7, MED13, ASAP1, PDLIM2, CDH2, DRC11, SGSM1, PELI2, PLEKHA5, MYLIP, ARHGEF4, SH2D4B, ABHD12, CAMK1D, EPAS1, GPCPD1, CTPS2, ABCB5, CRYM, PTGS2, AGTR2, BCOR, ENOX2, SCFD2, PIWIL3, RPA2, GDF10, NACAD, CLASP1, P2RY1, KLF12, YY1, ZIC3, SMNDC1, TRIM49B, MAPRE3, NELL1, CTNNA2, L3MBTL4, ADGRV1, MNDA, CD99L2, GRID2, CRHBP, OR11H2, SGCZ, PCCA, MAGEA8, PHACTR3, ZFP36L1, GBX2, TBCK, RNF144A, GRIK2, ARHGEF19, OR2F2, FAM171A1, CBY2, DPYS, AICDA, PDLIM5, CLASP2, HDAC4, H1-7, ARL4D, THADA, KALRN, DENND1B, ASIP, GOLM1, OR56A1, MKRN2OS, LAMA3, ZNF718, C20orf203, KCNJ12, HOXA7, PRND, SGCG, PRR20A, DENND2B, ABCC4, PLEKHG1, TMEM204, PCBP3, AGBL1, PRRX2, EFNB1, ADGRE5, TWIST2, HK2, POU3F4, SPTBN4, WNT5A, CEP55, ANKRD30A, NR3C2, ZBTB16, CHST15, JOSD1, IDO2, MAP7D3, DTNA, NIPSNAP1, SLC17A6, EDIL3, COL22A1, BHLHA9, BEND4, TUBA3E, FAM163B, EXD3, CDH12, ADCY7, ADARB1, CYYR1, ST18, KAT6A, NYAP2, GUCY1A1, ZNF722, ASIC2, MAP4K4, TYRP1, CDA, MPPED1, ACTR3C, ASAH2, DLGAP1, HTR5A, PMAIP1, LANCL2, RAD21L1, FLYWCH2, TMEM164, GRIN2C, FOXP1, ZFYVE1, PGLYRP2, PABPC5, LYPLA1, DNMT1, MPHOSPH6, CST9, PRR5-ARHGAP8, SOD1, NEK1, RPN1, PTPRN2, SEC16B, CCDC42, ETS1, HYDIN, OR52W1, CACNA1I, CPLX1, USB1, KCNIP3, ITGAL, BCL2A1, PRMT8, LETM1, TASOR2, TMEM176B, CCDC171, AGTRAP, MYH3, GALNT9, SH3RF3, CASQ1, OR4D10, SLC18A2, MKRN1, SGCD, MIPOL1, PCDH18, ABLIM2, ADRA2C, VANGL2, PABPC3, DPP6, ADGRD1, UBE4B, CYTH1, EVI5L, ENOX1, CA10, ASXL2, FBRSL1, CSMD3, FRMPD4, TRPC5, FGD1, DYNC2H1, CNTLN, ZNF232, TNK2, NAT14, NR2E1, PCDHA10, DPYSL4, VWA5B1, NRROS, ACTR2, NLRC3, WDR27, LVRN, APC, EN2, CPLX2, YES1, TMPRSS6, RAP1A, MYO16, GRB10, NEK7, ACSS3, TIAM1, PASD1, ZNF143, ABR, SPPL2B, ANKRD30BL, POF1B, ATXN2, MZT2A, PDGFC, CDH6, SERHL2, RFPL4AL1, MGST1, TRIO, KIF13B, DDX19B, TLE1, AIRIM, PBX4, CUX2, BORCS5, DACH2, CCDC152, CEBPA, TSHZ3, PKN1, GNG13, CCDC74A, TP73, ACSL1, APLN, AOAH, SHB, MEI4, VPS54, TMTC1, HAND1, GRIK3, SLFN12, SLFN5, PRR32, ST6GALNAC3, NRCAM, CNTNAP3, MSH3, WWC3, MARCHF5, PRKAR1B, SUMF1, STK32C, NID2, SLC22A3, SIRPG, CCSER2, PHACTR2, KICS2, CST5, DDC, OR56A3, TMPRSS3, ZNF595, RGS3, SNX29, TEX11, ARMC9, TPM1, ARIH2, ABCC2, KCNU1, SHISA6, SNTG1, KCTD15, RGS6, KLHL14, ZNF559-ZNF177, CAPRIN1, SLC25A21, ELP4, ADGRL1, RIN3, SEMA6C, GLI2, EYA1, ZFTA, CPXCR1, DROSHA, SIGLEC15, GABRB3, FMN1, CIMAP2, CDC37, FRMD4A, CORIN, CSMD1, GPR65, TSPEAR, CACNA1G, HCRTR2, OPRK1, NPTX1, CCDC102B, ITPR3, CFAP97D2, MAST3, NDUFA11, CHI3L2, SMOC2, SH3KBP1, PNPLA5, PEMT, SLIT2, P2RY11, OLFM3, MYO18B, PTPRD, WFDC8, UACA, EDA, CDK14, SP140L, EPHA3, IQCF3, GAS7, PTPN1, FAM53A, LMTK1, HAO1, BCORL1, CAVIN4, CLMP, DENND1C, TMEM121, CBX4, BMPER, LRRC38, GARIN1B, QPRT, ARHGAP25, FLRT2, KANK4, SYT6, ATP1A4, ZFHX3, MCF2L, SCML1, DNAH3, MAN2B1, OR14I1, SEMA3C, STXBP6, CD83, NANOS3, TNN, ZNF83, PJA1, OR8A1, ENAH, CNTN4, SRRM3, CYP11B2, TMEM132D, TSPYL5, JAK1, TMEM176A, CFAP20, KIF1A, LFNG, PACS2, TEAD3, DRD5, HS6ST1, PLXDC2, SOX5, LYPD8, STC1, FRMD5, CD300C, SKI, CYP27B1, ARHGEF9, ZNF804A, DENND1A, CUBN, BPIFA2, LRRK2, NONO, FNTA, FAM47C, KLHL15, CBX3, PARVB, PITPNM3, DNAH8, NSG2, CTIF, SLC25A26, PRDM6, PPARGC1A, CTNND2, CPA6, SORT1, ADGRE2, GLP2R, TOM1L1, ZNF507, GPC3, SYNPO, LHFPL5, FCHSD2, TNRC6C, CLNS1A, TOR4A, ENOPH1, NPIPB3, KCNMA1, SYDE2, KCNG1, COL13A1, ACSBG1, PKM, CCSER1, NMT1, CAP2, CEACAM7, CIT, SMPX, CLNK, WIF1, UNC5A, KHDRBS3, CIBAR2, KCNK3, PRDM2, GPC4, ACY3, RFX2, SPATA31G1, TMEM18, OPLAH, THSD7B, PFDN4, MAF, SYAP1, ZSWIM4, SPZ1, PHPT1, RBFOX3, SMIM35, GIPR, JPH2, IFT56, ISX, ZBP1, MYT1L, CRYGD, CDH8, GPR139, HOXA4, MARVELD3, SPANXD, ZNF470, MTUS2, SLC5A4, EPHA10, FAM240B, NR5A2, TMC6, WHRN, SEMA6B, TBX20, ARL15, NPS, NEUROD6, POC5, GAGE2A, C18orf63, STXBP5L, FFAR2, OSTF1, GTF3C4, ACVR2A, BRMS1L, ARHGEF28, ATP2A2, CLIP4, TEX9, DRAXIN, JPH3, CPS1, RAD51AP2, QDPR, HACD1, CLEC16A, NXPE4, DNAAF5, CACNA1A, TESC, GALNTL6, SATB2, GCNT2, LRRC69, PADI2, ASTN2, HSDL1, FAM107A, FMNL3, VOPP1, SLC9A3, GNG7, HIPK3, ALKBH7, DNAH7, ZDHHC15, CAMTA1, MRPS31, MMP17, TENM4, GRIP2, ARAP3, KNDC1, ESYT2, AJAP1, DMRT2, IGSF21, PDE4C, AQP12B, JRKL, RFX1, EN1, CHMP6, TMC7, KCNG2, AEBP2, COBL, C10orf53, RGS7BP, DAOA, KLHDC8A, MAP3K10, GRM2, DMRT3, SH2D3C, NHSL1, ERMAP, MRGPRX2, IL10RA, NECAB2, PIK3R5, PNCK, FAM53B, CDON, CHST8, PTPN20, HTR1E, TAFA5, GRIPAP1, KRT5, VAT1L, ABCA13, ARID3A, GSG1L, RFPL4A, VIPR2, TUSC3, ZAP70, TACC3, YBEY, IRF2, TRIM9, DUSP15, ACTL6B, ADRA2A, SYT4, CWC15, TPK1, TRPC4, TFAP2C, NT5M, PCK1, NR3C1, IQSEC2, ZNF365, PTPRS, OSBPL6, PHACTR1, CHAT, RIN2, NLGN4X, ALS2, PIN4, PNPLA7, STAP1, ITIH2, UCN3, WBP2NL, FCN2, DOCK3, MICALL2, KCNK2, CFAP298-TCP10L, CLDN3, SCIN, CYP27A1, BUD23, POU6F1, ST8SIA2, CACNB2, RNF38, KCNIP2, CCDC177, OPCML, LYLDT1, ZEB1, SMARCC2, ANKRD36C, FAM9B, IDE, ALPK1, IRX4, DOK7, POU6F2, PIK3C2G, MAGEB5, ST6GAL2, SPMAP2, OR6N2, KATNAL1, SIRAL2, SLC38A10, TNRC6B, GLT8D1, ZNF560, SSX1, FCGBP, DCAF8L2, PLXNA4, OR1F1, COL6A2, EHHADH, GSC, ZNF735, PFKP, MGMT, HRH1, PDZRN4, CMYA5, KIRREL3, MAGI2, SNCB, ART3, ENPP6, RPS6KA3, P2RX7, RIMS2, SULF2, TMEM87B, AMT, UGP2, PSMA8, LY75-CD302, AP1AR, ZWINT, ATP2A1, CTBP2, TFDP3, CASKIN1, ALK, CD226, POLR2F
Column: 13293_2025_712_MOESM2_ESM.xlsx-19_Placenta_Female_DMRs-geneSymbol

Genes (895): UNC13C, CYTL1, ABCA13, LDLRAD4, TENT5D, RGPD3, VSTM2A, EMB, CCDC185, ACTRT2, DTNA, NPTX2, PLD6, OR52N5, GPT2, ARK2N, URB2, ABCA3, CTNNA2, PASD1, ZFAT, CAMTA1, PARD3, NME1, TCERG1L, C4BPA, TTC34, KCNK10, UBE2D3, CYP2W1, KCND2, EIF4H, PSG8, SLITRK1, FAM110C, PRPS2, ZNF853, HAPLN2, KATNAL2, PCSK2, BAIAP2L2, TSPAN18, FNBP1L, SEZ6L, ENTPD8, BCHE, ILDR2, DMRT1, SP8, CHPT1, ERBIN, TPGS1, PDZRN4, PRRG3, RND3, H1-7, MAGEB10, GVQW3, ELMOD1, ST6GAL2, STARD13, DRC4, DOCK4, SLC29A4, OR4N2, OLA1, FBXL7, ARID1B, PDGFA, BIRC6, MTAP, WNT7B, SLC35F3, DISC1, VAV2, GRIN2A, ADCY2, STK32C, YTHDC1, HCK, GFRA2, ZDHHC14, NLRP8, DRC8, CDH12, NKD1, ASCL4, PRR20A, CACNA1H, TBL1Y, GAS1, MROH5, ZNF618, ADAMTS10, MT1HL1, HDAC4, IDH3A, SLC6A12, CNNM2, RFPL1, PEPD, LDOC1, MEF2C, DNAJB6, CDH19, GMPR, SGIP1, CTSB, TPK1, LCN10, CCL26, TTLL11, TMSB4Y, ADGRE1, PI4KA, EDA, PKP3, KIF1C, COL19A1, NPIPA7, RGS6, GABRA3, MSLN, DPF1, SLC47A2, MAP3K7, DCLK1, PCSK1N, KIAA1671, JAKMIP3, TMEM158, KIAA1217, LRP1B, TRPV6, NEXMIF, GABRB3, C8orf34, UNC5B, CCDC169-SOHLH2, VPS33B, MAB21L4, PIK3R5, STAG1, EXTL2, ZNF267, DOC2B, FAM171A1, PRAMEF20, HHEX, ANKS1B, RBM43, CPLX1, TOX2, GRXCR1, DLG2, OR8K5, CALN1, PRDM9, FLRT2, SORCS1, KRTAP5-11, SYT10, MYOM2, ITGA8, ATP9A, GAS7, DLGAP4, USPL1, FRMD4B, ABHD16B, ARHGEF10L, EYS, KCNK2, VANGL1, TBCE, AMPH, MALRD1, CNKSR3, PLPP1, TCFL5, EFCAB6, SETD7, CCDC158, PHF24, SOX3, GRSF1, USP11, PRDM11, ANO3, KCNT1, RAG1, CD40, LSAMP, EOMES, GTPBP10, ADAP1, ACKR3, TRIM61, EFNB1, MYT1L, CPXCR1, OLFM1, DNASE1, MGAT5B, NAV3, SLC26A4, BEND2, NFATC1, SLC25A48, CTAG2, PHETA2, MRPL15, NTN1, CDHR2, ZNF658, ERG, ITPR2, TWIST2, REC114, PRDM16, ASXL3, EPM2A, TAOK3, ARHGAP42, TXNL4A, MEIS3, S1PR5, GRAP2, GRK5, CSMD2, MTUS2, MAG, SCML2, SORL1, COL5A3, ADAMTS2, C1QL2, FIGNL2, POTEB3, ATP2B2, CARD9, FBP1, BCOR, ZNF556, ATAD5, DENND6B, VWF, IL7R, EVC2, RPL10L, COMMD6, PLCL1, ZNF98, TFF3, BSPH1, ATP1A3, CDH8, CDH5, GABRG3, OR9K2, KRTDAP, SPCS3, HAS2, CNTN6, ECPAS, AKAP7, AQP7B, FRMPD4, PAGE4, TPSD1, GALNT16, CWC22, CACNA2D1, TLX3, CCBE1, GNG8, CRPPA, EPHA10, TGIF2LX, NDST4, TINCR, CELF4, MDGA2, LBP, SRSF6, FARP1, NETO1, BCL11B, IL40, SEC16B, OR7A10, AGO2, SNTG2, UBE2D2, SMIM29, WDR27, SHISA6, SLFN11, GSN, HPCAL1, CCDC112, MN1, GLT1D1, HYDIN, KIF22, ZSWIM4, PLCB1, PAX7, NFIB, GALNT9, PSG3, MMP16, SASH1, GPM6B, PTPRT, GLI2, TDRD15, CCL25, JAK1, OR5F1, PLEKHA6, MAMLD1, MYH14, SIX1, PCSK5, POTEJ, CACHD1, MB21D2, ZNF705A, KLK5, KCNJ2, NLRP1, DOK6, AVL9, TCF7L1, UBE2V2, PSMD12, MLLT1, CHD9NB, ARSJ, POLH, CRISP2, UGT2B28, ANAPC5, CCN3, PLXND1, DSCAML1, SSR1, ELF2, ZNF711, AGBL1, ST6GALNAC5, POF1B, ALG1L2, KCNH8, SHC2, PRKG1, MYO1B, TSC1, MAGEB16, C14orf39, IQCF1, SAP18, OR52B4, UMODL1, AREG, ZNF630, CTNNA3, CLDN17, EML6, GATA3, DNAH5, ELOVL7, SIGLEC8, SPTY2D1, NALCN, CDH6, TBC1D8, ADM2, IQSEC1, GLIS3, ANTXR2, SLCO4C1, TBX22, FCHO2, ENAH, CACNG8, MOB3A, NEK6, SLIT2, FOXP2, XKR6, PDE1C, GALNS, CNTN4, GRIK2, CRY1, TNFRSF11A, TMC1, GABRA6, COL9A3, SYT4, AGTRAP, AGRN, ATF7IP, HCN1, TMEM132C, POM121L12, RNF17, OSR2, PABPC5, GEMIN8, MACF1, SLC44A5, MED10, CBLIF, ZBBX, HTR1F, NBEA, PCLO, GYS1, DSCAM, RARB, CCDC80, CACNA1I, IGLON5, NRXN3, USP9X, RAP2B, ZEB2, CELF2, RPRM, FXYD6-FXYD2, PODXL, PLK2, ROCK1, ARHGAP21, VRK2, KIF2A, COL4A4, NECTIN2, LOXL4, ACTR3B, TBCEL, CLYBL, ZNF461, ZMAT4, TENM1, LARGE1, BATF, SHANK3, ZNRF4, NTM, CREG2, RBL2, BOLL, EPHA3, XIRP2, OR2Y1, CNTLN, PTBP3, SLC12A5, TSHZ3, ZDHHC11, VTI1A, BMX, ELFN2, INHBB, LY6H, ROBO2, EGLN3, CSNK1G2, OLFM2, CAPN8, CDH13, SH3GL3, PRSS55, CCDC187, ZSWIM6, ZMYND15, PTPRQ, EBF2, CA8, KCNH1, SPTBN5, BPIFB4, UBE2L6, PLCG2, CRISPLD1, SPNS3, PRLHR, SAMTOR, TMEM132E, SPANXB1, H1-0, DCAF12L1, TGFBR3, FREM1, CADM2, SBK2, FRMD1, SLIT3, EPHA6, TACR3, EIF5, BRDT, CPNE8, AMELY, MEI4, TMTC2, BICD1, CTPS2, ANKRD30BL, QTMAN, MSRB3, ITGA7, SCARA5, DHFR2, PTPRN2, SPATA19, CHST3, NPFFR2, HS3ST4, TEX29, DGKG, PCDH11Y, RESP18, ZSCAN18, DDI2, ASPG, SHISA9, DOCK3, SNAP91, PRELID2, SFRP1, ZNF536, NKAIN2, CHMP6, ACSF3, TBC1D22A, ACSL4, ERICH1, TRPC3, F13A1, CUX1, NAF1, CACNA1E, DOK7, GRIN3B, SYT14, CCDC42, GALR1, CNTNAP5, CPA6, RGS7BP, ADAMTS4, PPP1R3A, MAPKAP1, CNTN3, CDH20, TMEM250, GDF6, ANKRD33B, IL16, FANCC, ARID1A, AHNAK2, ALG10, NAALADL2, CENPVL3, PDE4B, TBX15, NMRK2, CERS6, XAGE2, KLHL1, RBFOX1, ADAMTS1, LRRC4C, SMLR1, DENND2A, GPR32, TDRD3, DCAF12L2, DMD, EBF3, POLQ, KLHL13, PDE4D, TBR1, AQR, JPH2, GRM3, NPHS1, LRRTM4, SNTG1, OR51B5, RAB11FIP5, BRD3, DIS3L2, COL5A1, LY6L, ASTN2, CDH23, SLC60A2, NLGN4Y, AHDC1, KCTD8, NYAP2, PTBP2, ZNF469, CCDC71L, S1PR4, ZFP90, TBX3, ASB18, CR1L, SYNDIG1, RAP1GAP2, SHROOM3, APTX, THSD7B, LIG4, CAVIN3, PBX4, KALRN, TSEN2, WDFY3, TRPS1, BIN1, GP9, ISL2, PRR20E, RUVBL1, TMEM154, CYP4F3, MGAT4C, OSTN, RGS10, CCDC175, DENR, OMA1, NOC4L, AR, SLC25A36, DGCR8, HPSE2, ZNF804B, STXBP6, C1QC, KANK1, TRIM5, VCX3B, FAM240A, OR4C46, PID1, DDX3X, MS4A4A, CDC42EP1, STAB1, ACAP2, NXPE1, ADGRD1, OLFM4, SAMD5, DNAH14, IP6K1, DPYSL4, MSANTD4, NRN1, MUSK, RPS10-NUDT3, FHIT, EN1, GPR26, ZBTB43, NFIC, CRACDL, KCNC2, SIGLEC15, PPP1R14D, ZHX1-C8orf76, RERE, EXT1, LRRC3B, PCDH19, GREM2, FSTL5, DCC, SPAG16, EBF1, GALNT17, TENM2, ANO5, CYTH4, MTDH, LHX3, FNDC11, ARHGAP15, ADGRB1, H2BC1, VWC2, SBSPON, ZFYVE1, RBFOX3, ZNF233, SOWAHC, ARMCX2, RPS6KA2, DACH1, NXN, RIMBP2, AUTS2, ABCB10, GNB1L, COL11A1, WDR44, TAFA4, PRKN, RAI2, GRM8, FMN1, PEAK1, ABR, MCF2L, RIMS3, EPHA7, TBX21, SLC30A9, MARCHF4, OR2L13, C1QTNF8, DMRT3, LOC102723971, TRPM1, IL36R, HRH2, TSKS, OSBPL10, DRD1, HOMER2, VWA5B1, EFR3B, KIAA0513, DYNC2LI1, DENND5A, GALNTL6, OGDHL, CMIP, USP40, NUCB1, PDE10A, NT5C1A, PCDH9, HLX, ZNF596, ABCG1, CHD5, RGS7, DYRK4, COL6A2, ZNF716, RSU1, KCNV1, SLC39A11, CPED1, SLC7A1, SH3TC1, PPP1R16B, HMGA2, HMGCS2, AMER1, TAFA1, ADAMTS17, UFC1, DAB1, LMX1A, DPP10, GABARAPL1, HSPA12A, COL18A1, ZFHX3, SDK1, SEMA6D, KCNH5, ADAMTSL1, NBDY, PPDPFL, MAD1L1, KLHL4, ABLIM3, HSFY2, GPC3, PNPLA7, SPIN2B, TLK1, MSRA, CT83, MXRA8, TECRL, SLC35F1, PPM1H, GNAZ, GP1BB, TESMIN, PPL, TASL, TMEM163, LRP8, FAM47B, GSG1L, AKAIN1, SARDH, OBSCN, GPC6, ERBB4, GINM1, KCNAB2, CWF19L1, NEURL3, COL12A1, COMMD7, FAM53A, LINGO2, IGSF5, CD53, SAMD12, QSOX2, CDCA7L, CD1D, GRM7, DYM, LRP6, RPL24, MAP3K19, PAX3, OR2L3, CAMK2G, CNBD1, MECOM, PDGFD, CSMD1, NTSR1, LRAT, PTPRS, TNFRSF19, SPANXN1, TIAM2, PCDH15, FCN2, TAFA5, TEX101, NEGR1, NPPB, OR3A2, SMYD3, TKTL1, GFRA1, LOC102724023, ST6GALNAC3, CELSR1, MUC5AC, CIMIP4, MAGI1, TLN2, MMP26, CBFA2T3, SMPD1, TRIB2, LDB2, SCUBE1, CNTNAP3, ERC2, KITLG, DPP6, GABRB1, CERS4, GDPD4, RASSF9, ETS1, CPXM1, HECW1, C9orf72, EIF5A2, TNS3, FGF14, RASD2, SCARF2, HECW2, SLC13A1, PXDNL, KAZN, LMTK1, CHST15, JPH3
Column: 13293_2025_712_MOESM2_ESM.xlsx-20_Placenta_Male_DMRs-ENSEMBL

Paper: PMC12042393 (part 2 of 3)
